Gene lists read by software from the paper's tables and supplementary files (Rummagene). Names were converted to human gene symbols, whatever the organism studied; row order is not kept.

Genes (40): ACTA2, ACTBL2, ACTL7A, AKR1C1, ANG, ARPC3, ATP2B1, ATP5PO, BST1, C1QA, C1QB, C1R, C1S, C8A, C8B, CALD1, CD109, CFHR1, CFHR2, COL14A1, COL18A1, CYBRD1, ETFA, FTL, HAPLN1, HNRNPA2B1, HNRNPL, IDH2, ITIH4, JCHAIN, NT5E, OLFML1, PLP2, PLXDC2, RAP1B, SERPINA4, SLC44A1, STOM, TUBB2A, ZNF142
Column: v1.xml-Table_1-Gene_Name

Paper: PMC10960607
